Paper: PMC8892380
Source: Rummagene, which extracts columns of genes from supplementary tables. Genes are given as human symbols even where the study used another organism, and not in the table's order.

Column: DataSheet_1.docx-2-Sunitinib
Caption: expression level was calculated with the 2−ΔΔCT method. The primer sequences are listed in **Supplementary Table S1**  Click here for additional data file
Genes (8): PDGFRA, KDR, KIT, FLT4, FLT1, CSF1R, PDGFRB, FLT3

Column: DataSheet_1.docx-2-Sorafenib
Caption: expression level was calculated with the 2−ΔΔCT method. The primer sequences are listed in **Supplementary Table S1**  Click here for additional data file
Genes (10): PDGFRB, FLT1, FLT4, FLT3, BRAF, RAF1, KDR, FGFR1, RET, KIT

Column: DataSheet_1.docx-2-Pazopanib
Caption: expression level was calculated with the 2−ΔΔCT method. The primer sequences are listed in **Supplementary Table S1**  Click here for additional data file
Genes (10): ITK, FLT4, FLT1, PDGFRB, FGFR3, SH2B3, KDR, FGF1, PDGFRA, KIT
